Paper: PMC11297013 (part 2 of 3)
Source: Rummagene, which extracts columns of genes from supplementary tables. Genes are given as human symbols even where the study used another organism, and not in the table's order.

Column: 262_2024_3767_MOESM2_ESM.xlsx-Table_S4-degs_endo-Table_S4_Differentially_expressed_genes_of_endothelial_cell_subclusters
Genes (2271): C1S, FKBP1A, NDUFS7, SSTR1, RARRES2, PBRM1, CXXC5, MTSS1, NUMB, RNASE12, PGRMC2, BAG3, PKP4, SIPA1L2, EPS8L1, EDEM2, SEC31A, TSPAN13, MANSC1, GUCY1A2, ATP1A2, INPP4B, GLG1, NEDD4, HSPG2, SPTBN1, RBM3, ATP6AP1, HLA-C, RARS2, ARID5A, BTNL9, PTPRK, SNTB1, TMEM59, PECAM1, PTPRE, SUMO3, STAG1, CXCL1, COX6A1, PLSCR4, THY1, FGF18, CALM2, ADAMTS4, ZFAND1, PALLD, XRCC5, DPYD, ITM2C, HSPB1, FJX1, TPD52L2, SEM1, DIPK1B, UTRN, GCHFR, ANKH, SWAP70, ELOC, SPIDR, HAPLN2, RNF180, TNFRSF6B, ERF, LSM7, ADIRF, CFL2, RUFY3, RAB33B, IGFBP6, CD276, JAZF1, GNG11, AFDN, TCF12, MAML3, PDCL3, FLNB, SREBF2, ARHGEF7, FOSL1, USP34, STARD13, RASAL2, SAMD4A, UGGT2, ANGPT2, APOL6, TPT1, ARL6IP5, NDUFB8, NR2F1, HECTD1, ECSCR, TMEM100, ROBO4, PON2, IFI27L2, PLXNA2, PDLIM5, TARS3, ATP5MC3, MMP24OS, BCAP29, SBF2, MAP4K2, ADAMTSL2, GNB1, PLIN2, YWHAB, PALD1, PLXDC1, RBMS1, NTS, MFAP4, CUX1, SRPX, AFF1, CDK6, TTC28, FDPS, EPAS1, LTC4S, SOD3, PKM, TAGLN, AOPEP, DIPK2B, PDGFRB, FKBP10, TLNRD1, CNN3, BLOC1S1, TRIP6, PPARG, PRDX5, SOD2, SMS, CCND1, CEP170, ADGRL2, HAPSTR1, SOS2, JCAD, SERPINE2, MGLL, PUM1, RHOC, FTL, MAP4K4, CBFA2T3, OGFRL1, CA4, EIF4E2, SYNE2, STXBP6, TCN2, SSR4, UBN1, HNRNPU, FMO2, ARGLU1, JAG1, NME4, TEAD4, TNPO1, MT1M, TSPAN4, MAP4K3, TMEM263, BCAM, PTP4A3, EXOC6B, HCFC1R1, FAF1, RELB, UROD, BACC1, PBX1, PDE10A, GPX1, ZBTB20, NBPF15, PGM5, SPRY4, PRKD1, SHANK3, KDM5B, SS18, HLA-DRA, CSRNP1, PCBP2, PPP1R13B, TIMP3, C8orf33, ZBTB1, FLNC, MAP3K11, PTMS, HSPE1, COMMD2, MYO1E, FTO, CEP112, DISC1, SDC2, DDX24, NT5E, MARCKSL1, TTYH3, SYT11, CCNL1, GIMAP6, IFIT3, FURIN, ITGA2, DDI2, TMSB10, IGF2, NF1, FBLN2, OGA, FLT4, CD46, PEAK1, UBXN6, ZNF800, IGF1, EDN1, CAPRIN1, RALB, RCN2, MAGEH1, SPTAN1, PNRC1, NCK2, MYO6, SARNP, CREB3L2, VEGFA, ARID2, UVRAG, NIN, SGK1, FLI1, GLIPR2, EMP3, NDUFA11, NLGN4Y, NAPG, FAM32A, FAM43A, P2RY14, AFAP1L2, RALA, USP47, IMMP2L, MXRA8, FHL5, FBXO11, EIF3F, N4BP2L1, MAP4, SENP5, EGFLAM, FBXO25, TACC1, SLC12A2, FUT8, BIRC6, COX7A1, SEPTIN7, PDCD4, DYRK1A, TSC22D3, ZNF267, FOXP1, DUSP11, RTRAF, ITFG1, HSD3B7, PCSK5, NRP1, PALM2AKAP2, DCHS1, MTAP, ATP6V1D, NOP53, SLC24A1, ORAI1, ZBTB21, JAG2, SLC38A11, TEX264, PPFIBP1, BAZ2B, ABI2, SMYD2, CD52, MRPL23, EIF4A1, USP33, ANKHD1, RBP1, SEC11C, OSBPL9, ZDHHC20, RTL8A, SLC14A1, UCP2, OMG, ATP5MF, RASGRP3, APOL3, DAB2IP, PSMA6, CNIH4, KANSL1, IDH2, EEF1B2, ARL5B, ABHD17A, MEDAG, LITAF, CD63, EPB41L1, RAMP3, PTMA, SLCO2B1, TYMP, FAM171A1, PIK3IP1, MTPN, SLC39A1, EPHX1, S100A16, NME1, TPM1, TDRP, ELN, MED10, CPSF6, LAP3, CLIC4, NUTF2, ALPL, ITM2B, ACSL5, GIPC2, ZBTB46, SPRED1, HSD17B12, MCU, MRTFB, FAM107B, UBR4, CTHRC1, DUSP23, TMEM14A, EPB41L3, RASGRF2, LCOR, NSG1, ANO1, HERC1, CMIP, EPB41L4A, SEC13, SLC4A7, MXI1, AOC3, CLEC14A, ZDHHC3, ACAT1, ATP5F1C, NPM1, PKD1L1, TSC22D1, ENTPD1, TBC1D4, SMIM12, CSNK1A1, SRFBP1, NGRN, ENOSF1, TMEM204, MSN, TINAGL1, SEMA3D, HIC1, TRIB1, MMP14, CD74, MYL9, ARPC1B, FBL, SHROOM4, FNTA, RBM4, CCL21, IL33, GIT2, RSL1D1, DNAJC1, MRPL33, NFKBIZ, CLASP1, SETD2, SELENON, RADIL, EGFL7, SNCG, CDK2AP1, MIA2, SMYD3, ZEB2, DDT, SPRY1, MED13, PPP6R3, MPRIP, RAP1B, UHRF2, DDIT3, ARAP3, ZMYM4, LCORL, DSTN, TXNRD2, INMT, KRT14, PPP1R12A, ERC1, MFGE8, CTNNB1, PCBD1, RGCC, THEM6, SIPA1L3, LBH, MCF2L, CDKAL1, LYSMD2, TBC1D9, RRAS, INO80C, NEK7, CHRDL1, MPST, PLEKHG1, BCR, HLA-DQB1, B3GNT7, APOLD1, SPRED2, DBN1, AGT, MYADM, CMTM3, MET, CNGA1, SNRK, DIAPH1, CUL1, METTL26, CACHD1, VDAC2, TM4SF1, ACADS, COLGALT1, RERG, POLR2L, HDAC8, PLEKHA1, STARD4, PSIP1, GJA4, DYNLRB1, TGFBR3, BEX3, CEP350, USP22, TMSB4X, MAGT1, SELENOP, RACK1, NENF, PLEKHG2, SNX9, SELE, YWHAE, INSIG2, WWTR1, USHBP1, GATA2, NEDD9, SHFL, MZT2B, LRRC1, NDUFA12, LUZP1, LHFPL6, HLA-A, RC3H1, MTHFD2, CD58, TUT4, GUCY1A1, HIGD1B, PHLDB1, THBD, MACO1, DGKD, RGL1, MRPS7, TMEM178A, FKBP2, PRKCE, PLAU, REX1BD, COPS6, TIMP1, CDK17, DIP2B, LEPROT, BRAF, CTNNBIP1, SLCO4A1, DELE1, IGFBP3, ODC1, HDGFL3, SELENOM, PKN2, TASOR2, VCP, PGD, COL15A1, HIKESHI, ARHGEF3, ITPRID2, PPP3R1, CTNNA1, PRRC2B, MEOX2, UBE2E2, S100A6, S100A4, IPO7, LPL, CCDC25, HEG1, TCTN3, RO60, CNIH1, ATP5PB, YEATS2, HYOU1, IFI6, HIP1R, GABPB1, DCAF5, PHLDB2, DNAJB12, MALL, PARP14, FOXO3, WWOX, EBF2, SNX29, ISG15, HACD3, SPTSSA, FAM162B, DENND4A, FUNDC2, HID1, INAFM1, ARHGAP29, AQP12A, SCN7A, TRAPPC9, ATP5IF1, SH3BGRL3, TCF7L2, BCL7C, RESF1, SELENOS, AEBP2, SIN3B, EEF1D, DNAJB13, POGZ, EMILIN1, IQSEC1, KDM2A, SPSB1, COX4I2, GPAA1, RBM6, ALPK3, PMVK, LGALS1, NDUFB10, GASK1B, CYFIP1, KDR, PLXND1, PELO, MED15, UBR5, RAB3GAP1, GSN, GTF3A, LY96, LIMA1, BRWD1, FYRD1, HADHB, UBR3, NFASC, NNMT, DNAAF9, SIK3, RAI2, USP9X, B3GNT5, NHERF2, CBY1, TECR, TUBB, VWA1, AXL, DHRS3, AKR1C1, MLPH, PRXL2C, IL32, YBX1, MGAT4A, UFD1, MEF2A, SDCBP, FNDC3A, PAN3, PMEPA1, PTPN1, EFNA5, GIMAP4, TANC1, CBL, TBC1D5, ORMDL2, CERK, APCDD1, MAP1B, HMGN3, GPM6A, DCTPP1, CC2D2B, ADGRF5, ECPAS, SELENOW, MACF1, LDB2, CD320, DLL1, STEAP4, SULF1, COP1, MYO1B, ITGAV, CXCL2, KCNK5, CXCL12, ESD, DCTN6, FGD4, PSME4, HOXD3, CAVIN3, KALRN, SELENBP1, KRT6A, SSH1, LMCD1, TACC2, SSR3, AMOTL1, PIM3, NOVA2, AFAP1L1, PAXX, CFH, ETS1, MFNG, PDE8A, HEY2, JUP, ATMIN, EML4, CDC25B, PTP4A1, EBF1, RRAS2, SYT12, GUK1, CYBRD1, STX7, ENO1, TNFAIP1, SHC1, NUFIP2, ACOT7, PPIA, ID3, MDFI, FGD6, CIAO2B, REEP1, CST3, EGR3, AFAP1, HDDC2, BST2, DENND1A, SNRPN, PLLP, ANKRD28, ISOC1, TENT5A, PDLIM3, DAPK3, HNRNPL, SEC61A1, REXO2, ZFYVE16, ESM1, CUTA, SEPTIN11, OST4, PIN4, PTK2, MAP1A, C1orf54, IER5L, SOX17, CD59, FXYD6, ARHGAP21, TMEM9, RTN4, MIDN, DAAM2, SFN, HOPX, SOCS3, ACTA2, GSK3B, SINHCAF, FCHO2, IL6, KPNA4, UNC5B, TMEM98, IFI27, SLC30A7, MYL6B, ADARB1, PCYOX1, CRACDL, TM4SF18, RAPGEF1, MT1A, THBS1, ADD3, NSD1, YES1, CBLB, JAM3, CCL23, KLF6, ELOB, BTG3, SLC43A3, SPECC1, RND3, BBS9, ZNF366, MBD5, TOB2, PLAC9, IGFBP7, ITPR2, FAM3C, ACIN1, REEP5, PKHD1L1, COLEC12, TESC, HTRA1, PRRX1, HLA-DQA2, PTPRM, THSD4, LYN, ASPN, ECM2, PSMB8, IGFBP4, RNF144A, HCLS1, LYST, LAPTM4B, CXCL3, PBX2, PNP, POLR2I, RNF38, NAXE, TRIR, PRXL2A, APLNR, SNCA, ZNF644, CHLSN, BORCS7, SLPI, ZNF385A, BLTP1, RIPOR3, FES, VEZT, DOCK5, MMP21, TUT7, B2M, NFKBIA, TBX1, PRDM1, NINJ1, PTGS2, SMCHD1, CRY1, TRAPPC5, PLD1, MAN1A1, SLFN11, TMEM273, EPRS1, UBE2M, ZFYVE21, ZCCHC7, GATAD2A, VGLL4, ADM2, SMTN, PIBF1, ZFP36, FCGRT, ANAPC16, NDN, ZCRB1, DDX17, UGP2, DUSP1, AKT3, PPIC, MX2, ITGA1, PALMD, GRB10, TNFSF12, AGTR1, PIK3C2A, SH2D3C, HIF1A, NQO1, PTBP2, PSMB3, MBNL1, CXCL11, ZHX2, BCAS3, WFS1, ATRAID, EIF3E, AKR1B1, ATP5F1E, RAB8A, MX1, SETX, IRAK2, SAV1, RNF145, MT1E, ATXN1, RHOJ, TBC1D22A, ILF2, SOCS2, PAG1, ATP1A1, DENND4C, TC2N, WARS1, SELENOH, CYRIB, UQCRQ, ATG7, MICAL3, PRSS23, ANKRD11, GRN, ATP2A3, ZFAND5, ALDH3A2, CNST, SHE, PLCG2, TXNDC17, EZR, PPIE, FNIP1, SSPN, PGRMC1, LAPTM5, CHST12, NDRG2, FSCN1, ITIH5, GOSR2, LDHA, STON2, PPP1R15A, ICAM4, CCL24, MESD, BMPR2, IFITM3, SLCO2A1, RGL2, YPEL2, CCNDBP1, GRAMD1A, DBI, AKR1A1, PUM2, SPATA13, ARHGEF25, UBE2K, GADD45GIP1, RSL24D1, TLL1, MT2A, INPP5D, AGPAT4, SNRPE, IFT25, RB1, FBLN5, DCAF7, PDIA5, ITGA9, MDFIC, MGMT, CD82, FMOD, KMT2C, RAB34, UBA52, NOTCH4, KIF13A, GRAP, RASA2, SSH2, PTEN, FRZB, MYDGF, ZFR, IER2, SEPTIN9, RBMS2, CYB561, DGKH, HDLBP, PXDN, HIVEP2, EHD1, TNS2, TBCK, LTBP4, ADRA2B, PABPC1, ACKR3, IL7, ADGRL4, MITF, CKS1B, NUMA1, RAPGEF2, CYP4B1, RNASEK, AGAP2, KAZALD1, RAPGEF5, SYT1, CYBA, MARK3, RASSF9, KIDINS220, TMEM181, MRPL17, CASK, MKLN1, G3BP1, NBDY, SEPTIN4, NOD1, THSD7A, COL27A1, CHSY3, NPR1, ANXA6, PLA2G2A, HRCT1, TMEM123, PTPN14, SCLT1, TKT, NECTIN2, CSGALNACT1, HSP90AB1, VEGFC, GPRIN3, GFOD1, AKR1C2, PDGFB, RBPMS2, VASP, CCNH, NDUFAF3, UBTD1, IPO11, CYGB, SAFB2, UQCRB, PLIN5, ADGRG3, LONRF1, TIMP2, CTNND1, MGP, ALDH1A2, COMMD10, GALNT11, HSPA8, NIPBL, GUSB, MPP7, TMEM255B, MPDZ, RNF139, SEPTIN1, ADNP, ADI1, LMBR1, HNRNPA1, NIPSNAP2, SLC29A1, SMIM26, MYO9B, ZBTB16, RASD1, DENND2B, CLMB, DST, SERPINE1, UBA2, LSP1, KIF1B, SIRAL2, CDC27, WHAMM, KIAA0040, LSR, GYPC, DYNLL1, KRT16, NRCAM, ATOSA, HNRNPA1L2, ARL6IP4, PDS5A, C1QTNF9, ADISSP, UBE2S, CAVIN1, COXFA4L2, ITSN2, CACNA1C, LGALS3, TNXB, NBEAL1, SH3RF3, DYNLT3, ITPRIP, RELN, ENAH, EDF1, NES, FNBP1L, EFNB1, NT5C, PPP1R15B, VASH1, SMURF1, RABGAP1L, ZNF467, ARPC5L, WIPI1, PLAT, GABARAP, TNS1, MAFB, EEIG1, ADAMTS9, MZT2A, GAS2L1, GNS, RNF126, GOLIM4, APOD, CCT6A, SETD5, LRMDA, TM6SF1, CTSD, PSMA7, SH3RF1, FCHSD2, CRYBG3, ITGB5, PTPRG, HOXD8, OSBPL10, F2RL3, CD151, KLHL23, GABARAPL2, BICD1, GBP2, UQCC2, ICAM1, NIBAN2, HEBP1, ERG, FGL2, ARHGAP31, ARHGAP6, SPEN, RREB1, PDE7B, NDUFA3, RCAN2, CALR, IL3RA, SPRY2, ST6GALNAC3, DYNC1H1, NOP9, RBMS3, TGOLN2, DAAM1, TCEAL9, LIMS1, NUDT14, HSPA5, CAVIN2, SRP14, FBXL7, VPS13B, ATP5MK, ANO2, GJA5, SOD1, ITGB4, COX17, PKD2, CRACR2B, CPE, NEBL, KCNJ2, IL1R1, KLHL5, ETNK1, RBM33, ST8SIA4, DENND11, RNF144B, COL6A2, RABGEF1, FMNL3, EIF4B, GET1, ANO6, VCAN, XRN1, SLMAP, ZFP36L1, ADCY4, COL1A2, ANXA4, PTGIS, HOMER3, CDA, FNDC3B, TLE5, ARHGEF17, SERTAD1, FAR1, DUSP2, CAMK1, UBE2F, TRAK1, HUWE1, CDC42EP5, TRPC4AP, DYSF, PTGES2, IRF1, NDUFC2, TRPM7, ANKRD17, KANK3, LYPLA1, KRT10, MCUB, SLC16A11, GJC1, LMOD1, TUBB1, CLASP2, RIN3, MAP3K8, CCNY, GAPDH, TCF4, BCAR1, HMGB2, CHMP1B, VPS29, AIG1, TRIM27, CTSB, IFI35, ELF2, BIRC3, EIF1, ATP5PD, SMAGP, BAG1, IL6ST, ACTG1, EIF4G2, HECW2, NOTCH3, REM1, HLA-B, EPS8, PELI1, DNPH1, ADAM17, FAM107A, DAD1, PPP4R1, FBXW7, LGALS3BP, STK3, SYNPO, PANK2, AAK1, MYO1D, RASA1, CTSC, OAF, TMEM47, DDX39B, SELENOT, OCIAD2, CDC42BPA, CLDN5, HRC, PLOD1, PTPRB, MAN1A2, DACH1, PEBP1, CIAO1, ACE, NSMCE2, ORMDL1, ARHGAP4, TMEM88, TUSC3, DOCK4, MKRN1, PCDH17, HEY1, STX8, TAGLN2, ATP5MC2, IFIT5, SIRT2, SLC41A3, ARID1B, MINDY2, PRKAR1B, EDNRA, SCARB2, PARD6G, INPP5A, SSTR2, TXNIP, PCDH12, ABCC9, TIE1, GAS6, TXNL1, FBLN1, EOGT, CD47, SKAP2, SLC27A3, SELENOK, SDC4, RBIS, ABCG1, CYB5R3, SPARCL1, YWHAQ, CRIP1, ITGA8, VASN, FXYD5, ZNF407, IGFBP5, MAML2, COL5A3, ZFAND3, LOX, NT5C2, KCNQ1, A2M, RTF2, CD200, ZNF609, RC3H2, SMOC2, PSAP, GNAS, KCMF1, HLA-DQA1, RAB5IF, KBTBD2, C6orf141, KLHL24, DHRSX, APLP2, EMP1, PPP3CC, ZNF83, LPCAT2, MICOS10, NRP2, HMGN1, TRIM56, CLIC5, MED30, CSTB, NREP, FABP4, NTAN1, HMOX2, ORAI2, ABCF1, RNH1, ELOVL5, NTHL1, PDE1A, GGA1, HLA-DMB, UBC, HSPB6, VSIR, ANGPTL2, ANXA5, PLK2, MCRIP1, KCTD12, SIK2, SPATS2, THOC2, CALM1, TMED2, RBMX, RAI14, PRKCH, UBE2V1, DESI2, TIPE3, NCOA3, SERPINB1, TTLL5, ZNF703, PACSIN3, CNDP2, ZC3HAV1, ITCH, CHST15, ART4, SMARCC1, TNKS2, FRMD3, IRF6, MYOF, ASCC3, TNFRSF14, JAK1, ANXA3, COPG1, LYVE1, TSPAN3, MAPRE2, RABEP1, CD44, ZEB1, MEPCE, PREX1, GUCY1B1, ZMYM2, EIF4EBP1, ISYNA1, FBXO9, FBLIM1, CRYAB, IFI44L, FOXC2, SERPINB9, HES4, MAT2A, PRKD3, PARK7, EVI2B, TUBA1C, GGT5, DMAC1, EMCN, ARL15, HOXD9, AP3B1, PIGT, PLSCR3, ZNF638, NR4A3, NICOL1, BTBD9, SARAF, NUP98, DDX10, ATXN2, HSD17B11, IQCJ-SCHIP1, HMOX1, KLF2, SENP7, MAF, WDR70, ATP5MJ, VWF, ANXA2, PDGFD, HBEGF, CAV1, VPS13D, RFX2, CYBC1, LRP6, MYL2, BMP2, NFAT5, CBR3, GMFG, NR4A2, MLEC, SIRT1, DPEP2, SH3PXD2A, PSMB5, AIF1L, FBXW11, CENPX, ATP6V0C, PFDN5, CYTH3, TANC2, JARID2, PPP1R14A, KAT6A, NACA, NOS3, ECRG4, F2R, CFAP36, NOX4, ALDH2, ADM, TBCB, CMTM8, TNFSF10, ACAP2, TMEM184B, SPARC, TMA7, EFEMP1, EFNB2, STIM2, ABCB1, ITGA7, SVIL, CHD7, EEF1G, IGF2R, LEPR, LAMA4, RELL1, FOXO1, COMMD6, SCNN1B, RIN2, RAPGEF4, ACSL4, HLA-DMA, NDUFAB1, SEPTIN10, FLT1, SURF1, SPG7, EVI5, NAV1, SEMA3G, HNRNPA2B1, WDFY1, BCL6B, PINK1, ATP5F1A, RTL8C, ZDHHC14, TMEM14C, CX3CL1, COL4A2, SEC14L1, HSPH1, PLEKHG5, IFITM2, PTRH1, FAP, BTF3, CTTNBP2NL, PEAR1, OSGEP, CD81, ITGA5, TNKS, CTSL, TPD52L1, SMG7, JADE1, C1QTNF1, NCOA1, IMPDH2, AMD1, SMIM3, SPTY2D1, TMEM35B, DRC8, PODXL, ELOVL1, CPXM2, PAM, STK38, ROBO3, RAB11FIP5, RAB13, FAM241A, REEP3, DSP, EPB41L2, YLPM1, WBP1, GNAI1, ABL2, ROMO1, RIPOR1, RAMP2, CSNK1G3, CDH13, MAGED2, COX16, PEPD, TFPI, SLC25A33, OTUD4, ISOC2, SEPTIN2, SEC24B, RORA, FYN, AGAP1, MT1X, HLA-DRB5, GALNT18, C12orf57, CCN2, MYH10, THRA, NR2F2, RND1, ABL1, RFX3, DENND5A, CHD3, CPNE2, HYCC1, NR5A2, TNFRSF21, TBCD, PALM, ABLIM3, COPB2, ARID5B, TNFRSF1A, COX6C, RBP7, SORBS1, MTLN, HVCN1, PDLIM1, IQGAP1, PCM1, TRA2B, PPP1R12C, HSPA4, PTGER4, EXOC3L1, SEMA6B, TMT1A, PPIB, SRPK2, SND1, CISD2, ABI3BP, CREBBP, NUDT4, PAPSS1, TOP1, RBPMS, ATF7, KANK2, C1orf198, SOX18, C1orf115, POLR2J, DLC1, AFF4, SPAG9, BCL6, ASAP2, SEMA6A, RASA4, EFHD2, TEAD1, TMEM87B, GET3, ARHGEF12, MCAM, AGO2, SUSD6, ARL5A, NDRG4, SLC39A10, FHL1, AQP11, RGS3, ARB2A, SFXN3, PCCA, TPM2, PHACTR1, FAM171B, ARL2BP, APRT, CYSTM1, FTH1, PARD3B, PLAAT4, PHKB, TXN, IFITM1, RAC1, LRP10, PDPN, GPCPD1, H3-3A, JAM2, COL13A1, MAML1, JPT1, HNRNPK, SNX2, IFNAR2, ACTN1, ATP5MC1, LEF1, FAM174C, CCDC69, COL18A1, PFN2, UPP1, EXOC3L2, HOOK3, PPA1, DOCK6, NUPR1, BMX, UBB, C2CD4B, TOMM7, LRCH1, MRPS6, EEF1A1, BEX4, CHST11, SLC35F6, NRN1, ZNF532, TMBIM1, OGT, HYAL1, TMED3, DLG1, LPCAT4, CUL3, EHBP1, LAMC1, ROCK2, PLEKHB2, PTPN11, MORF4L1, GPSM3, GPR146, ETV6, KRT18, SH2B3, TCF15, ERCC4, HSPA2, WASHC3, RWDD1, PDE4B, SCN4B, ZHX3, NID1, PPP1R2, RGS5, TGFBI, EIF4G3, LHX6, SLC7A1, IRS2, CLDN10, PITPNC1, MYZAP, ASS1, RBM27, CACYBP, INSR, CA2, PLCL1, HLA-DPA1, SQOR, CLMN, TAF15, SLC25A6, RTN3, CLU, HGS, GARRE1, MED13L, GLUL, PERP, MRPS24, ZNF385D, LARGE1, TOMM6, FOXJ3, UTY, ID2, HIGD1A, LRPAP1, NDST1, ATOH8, YWHAG, BRD2, SPECC1L, MYL12A, TRIP12, RFTN1, ZNF331, CYCS, SFMBT2, TCIM, UBXN1, ATE1, TRRAP, GRK5, CLEC11A, TRAPPC6A, S100A11, HLA-DPB1, GBE1, STK10, ATP5PF, LIMK2, SMAD1, FCN3, NCALD, LOXL2, SRGN, MAPK3, ATP6V0E1, DNM3, KRT5, EIF3G, TSPO, ATP5ME, PIEZO2, LARP4, VTI1A, SLC48A1, SNRPD2, SCN3B, PLCB1, MRPL40, IVNS1ABP, CD34, ZNRD2, EFHD1, ATP11A, UBE2J1, CARD16, SPHK1, CDC42EP4, CPNE8, KIFC3, TNFAIP3, CHD2, GPX4, FHL3, NOL4L, TES, DUSP6, CPM, ATP5MG, COPA, JMJD1C, HELZ, COPS9, NAV2, ARHGEF15, HSP90B1, MECOM, EGR1, SRM, GPX3, MAST4, ADAMTS12, ID1, NPC2, MTG1, EIF4A2, MAP1LC3A, CDIP1, SEMA4C, MIF, SLC25A41, GNG10, ULK4, RASGRP2, KBTBD11, EMP2, SENP6, KCNJ8, LAYN, ZSWIM6, ARHGDIB, FAM174B, ADAMTS1, SMARCA4, PARP4, CAPN2, S100A10, RNASE1, NME2, LGALS12, TMOD1, CCN1, ENPP2, TTI2, C19orf33, HK1, TAOK1, SEC24D, SGCE, ACKR1, SAP18, PDLIM4, LMNA, ZC3H12A, MTHFD1L, IFT57, VPS53, HIP1, NAA38, CRISPLD2, VPS35L, MAGED1, THBS4, GPIHBP1, ASAP1, TP53I11, CADPS2, LARP4B, C11orf96, LIMCH1, CLIC3, RHOBTB3, PDIA3, BNIP3L, STMP1, ITSN1, UBE2D1, H1-4, CLTC, ZNF521, PARVA, KIF2A, GPAT2, EHMT1, HERC4, TMCC3, ASAH1, SRGAP2, CFD, PLVAP, SUN2, PICALM, SAT2, DTX3, ETFRF1, H1-0, UTP11, SIRPA, DMAC2, TIMP4, DAP, SUMO2, FAM167B, CD36, LIMS2, CIAO2A, ATP5PO, HLA-E, WASHC1, TUBA1A, SIL1, SPG21, PLCG1, GPHN, DGKZ, FMNL2, STX11, EDIL3, PHB1, FHL2, NET1, ACER3, TGFB1I1, SMC6, GOLM1, PRDM2, PLPP1, CEBPD, PTPA, IMP3, LIFR, FZD4, SLC25A25, SELENOF, TPPP3, TSPAN15, GBF1, VPS36, EIF3H, ATP11C, MFAP5, CCDC88A, PI16, TGFBR1, RECK, MMRN2, MTDH, AZIN1, FN1, DOCK1, STMN1, PLPP3, ATP2A2, TOMM5, SEMA3F, ELL2, RHOB, CCDC47, ERBIN, FBXL17, PSMD1, TLE3, DKK3, MFAP2, CDC42EP1, KLF9, S100A2, SELP, FAM89A, YWHAZ, RBFOX2, SFPQ, ESAM, PCDH1, GNG12, MPG, NPTX2, PROX1, NPDC1, GPR4, TMEM205, UCK2, ASGR1, DEPP1, SUPT4H1, ZMIZ1, NRIP1, UBE2H, SNRPF, PTPN13, FRMD4B, CLIC1, APBB2, FILIP1, C1R, IFRD2, CAPZA2, LAMP1, KCNN3, CAMSAP2, FIS1, USP3, EBPL, FRYL, NCOA7, CHCHD3, KRCC1, NPTN, ALDOA, NDUFA1, STOM, SCP2, TTF1, EMC8, ZCCHC24, AGPAT1, PLCB4, ASXL1, SDHD, GABARAPL1, MICOS13, RALGAPA2, MAPK8, NDUFAF8, SMARCD3, RSAD2, RNF216, CCDC3, LPP, BACH1, MAGI1, TTC14, CRIP2, KLF4, HHEX, RERE, COX6B1, CAMK1D, KITLG, CYP2E1, ENG, LDLR, IKBIP, TRIO, CAV2, EDEM3, PLEKHO1, MEOX1, IARS2, AKAP13, TRAPPC2L, MCTP1, ADAMTS6, SMURF2, PIK3R1, STC2, TLN1, ARHGEF28, DDR2, LDLRAD3, CD38, GIMAP7, CYYR1, SLC25A32, BMP5, TFF3, SERPINF1, TBL1XR1, CCND3, HNMT, ZFHX3, C18orf32, TUBB6, SRPRB, LRP1, DOCK9, CERS2, HYAL2, GLT8D2, STT3B, MBNL2, DBNL, AUTS2, TSPAN2, DIAPH2, ADAM10, MGAT5, RAB31, SHROOM1, EXT1, PAFAH1B1, CAMK2N1, CPNE5, ATP8B1, PACS1, MPZL2, CKB, RABGAP1, LY6E, RFLNB, NSD3, MYO10, QPCT, MMRN1, CEMIP2, FXYD1, AVPR1A, PREX2, TNNT3, SMAD2, ITGB1, ATP6V1G1, ELMO1, SSBP4, PLAAT3, COL4A1, PDE4D, BLCAP, RAP1GDS1, ATP5F1B, ATP13A3, PRCP, COL3A1, EXOC4, DLL4, ARHGAP10, PNPLA2, IL4R, ECE1, SMARCA2, MYLK, VIM, ACACB, ADM5, FAU, ICAM2, ARFGEF1, CYP1B1, LGI4, HINT1, NPC1, POLR2A, VCL, ATP5F1D, CDC42BPB, AQP3, BTG2, GFUS, PIK3C2B, MRC1, WWC2, CCL8, C17orf58, OAZ1, MMP28, AGO3, CDKN1C, CD9, ARIH1, CETN2, ATF7IP, ITGA6, SLC38A1, ITGB1BP1, NXN, PHLDA3, RNF19A, TGFB1, COMT, SERPINH1, APH1A, EHD4, UAP1, SYNM, SMIM19, CHCHD10, KIAA1217, APP, GNAI2, CNKSR3, VAMP2, CALCRL, PIK3R3, STAT3, LAMB1, NALF1, SRSF5, STC1, MRTFA, AKAP12, CTSH, CTSZ, RAB11FIP1, DMTN

Column: 262_2024_3767_MOESM2_ESM.xlsx-Table_S5-degs_mye-Table_S5_Differentially_expressed_genes_of_myeloid_cell_subclusters
Genes (1633): EDEM1, PRKCH, KIF13B, IFIH1, APOE, PTPN9, FKBP1A, SUMF1, GLA, CRY1, EIF4B, SERPINF1, HIVEP1, ATP6V0E1, SPATS2, SLC8B1, CENPP, CMSS1, PCNX1, FAM168A, H3-3B, STAT2, CD83, WDR70, SSBP1, AGAP3, ZNF267, ATP5F1C, LACC1, GGA2, CORO1A, TKT, ARHGAP21, AMD1, SMURF2, VOPP1, SPDYA, SH3PXD2B, ATP5F1B, NCOA1, PRDX1, SRSF3, CKLF, POLE4, DMXL2, TUBA1A, TMEM51, SLC12A7, RGS21, AHR, OTUD1, ARL6IP1, AGPAT4, HLA-DRB5, CCDC12, ITM2C, ITGA9, TREM2, ST3GAL1, HNRNPA1, RERE, GUK1, TASL, CD68, CKS2, GBF1, BMPR2, ATP6V1C1, MEF2C, NOP10, UTY, DYNC1H1, UQCR10, NFKBIE, NUMB, MGAT5, ARL8B, HLA-E, PTPRE, CLASP2, CSF2RA, CHST11, TMEM176A, GLMP, SMCO4, CERS6, FMNL2, MFSD11, CXCL1, LCP2, ABCC5, ARIH1, TGFBI, SERINC5, HGSNAT, PDE4DIP, CHCHD2, TUBA1B, ANKHD1, ALDOA, PITPNC1, MAP3K2, C1QB, CYB5D1, NRARP, GNPTAB, RGS10, DTX2, RAPGEF1, CLIC4, CNN2, ARHGAP26, TFDP2, SFPQ, MGLL, ABCA1, MTHFR, ICAM3, CCR1, TMEM131, CCL18, HMGN2, MYH9, AXL, GASK1B, TXNIP, OXA1L, PPM1G, LGALS3, SINHCAF, IQGAP2, SERP1, CAPN2, MAD1L1, RNASE1, BIRC3, TMOD3, SCAMP2, COXFA4L3, GRN, R3HDM2, FOLR2, PSME1, ATP5MG, UBAP2L, WDR33, TCF7L2, SPCS2, PLCL2, ANKRD44, CCNYL1, C1QA, RNASE11, KLF10, C1QBP, CAPG, GLUD1, CHMP1B, S100A6, SPP1, DTNBP1, EMILIN2, SLC40A1, DNAJA4, HSPH1, TAB2, MCEMP1, ARAP1, CD72, TBK1, AP1G1, PLBD2, MAMLD1, EPB41L3, RREB1, ARSB, HSD17B14, TSPAN33, EZR, IL7R, THAP2, SNRPD2, CD80, LPCAT1, ARPC2, PEBP1, SDC3, LEPROTL1, MACROH2A1, DAPP1, TCF4, KMT2C, TNFAIP2, APOC1, CEACAM4, COG5, UBAP1, S100A8, SKIL, PAF1, SUMO3, RAD51B, FCGR2A, ANAPC11, MDM2, TGM2, VPS8, HERC4, HERC1, RNF19B, RIPK1, AMPD3, ZFAND5, SERPINB11, NBN, PLAC8, TPM3, MT1G, LILRB2, P4HA1, CD86, PGLS, SLC25A6, ATP5MC3, HEXA, RAB11FIP1, INSIG1, ANKRD28, FPR1, RASA3, ASAP1, PRDX3, PNP, TRIM69, TBC1D2, TMEM176B, THBS1, TUBB, KANSL1, SHTN1, TGOLN2, NOP53, CD163, PTP4A2, LCP1, MYO1E, PQBP1, QTMAN, TRAF1, APP, CIITA, MYO9B, EIF3G, ENOSF1, METTL9, MAP3K8, APH1A, CDV3, NXT1, RALGDS, GAS2L3, SIGLEC11, P4HB, CXCL10, CMKLR1, UBE2H, LRRC23, SESTD1, ILF2, CXCL3, COMMD6, SETDB2, MBNL1, DOCK2, EXT1, MOB3B, DUSP6, ARF5, STMN1, PHKB, GRAMD1A, TBC1D2B, NAP1L1, ATG7, LMAN1, G0S2, COMT, KLF7, ZNFX1, VSIR, LYN, PAK1, OFD1, NECTIN2, NPC2, TIMP1, FPR2, CALR, ITGB1, ATP5ME, FILIP1L, UBA52, CD84, WDFY1, PNRC1, SLC60A2, SIPA1L3, STRN3, JUNB, ZFY, KDM6B, LAIR1, APLP2, CD58, EZH2, MS4A7, FTO, BBX, AFF3, CPEB4, PBX3, CD48, TSPAN4, ATP5MJ, MANBA, TSC22D1, SET, SSR4, CEBPB, COX6B1, DENND4C, MS4A6A, SLC36A1, HIGD2A, SPAG9, MGST3, ELF2, KYNU, CYB561A3, PLD4, ABHD12, LCORL, PHC2, PDIA4, S100A12, OLFML2B, ADK, MEF2A, MYL12A, ARL4A, ZEB2, B2M, BCAP31, OSBPL8, BCAT1, HMGB1, KDM4C, PLD1, SLC1A4, MITF, ZBTB20, CCR7, CD52, TNFAIP6, ARID1B, ETS2, SMIM14, MCOLN2, WIPI1, PHACTR2, BMP2K, MYL6, BASP1, TMED9, MTHFD2, NEK6, CELF2, ABL2, PPP6R3, WASHC2A, PEA15, BTF3, SF3B5, CCL3, BCL3, ASH1L, VASP, NR4A1, DOCK10, MS4A4A, CD81, SNTB1, COXFA4, NDUFS7, ASAH1, CSF1R, RASA1, STEAP1B, B4GALT1, BACH1, SELENOW, CREG1, LHFPL2, PEAK1, GM2A, PTPRJ, ALDH2, CCL20, GSAP, FAF1, FTH1, IRF4, AP5Z1, HECTD1, SIGLEC12, PIK3R5, PCCA, FCGR3A, BABAM2, ANXA5, CTSS, RABGAP1L, HSD3B7, SERPINB2, CCNI, TCF12, GPAT3, UNC119, CD14, RGS11, EMC7, HBEGF, ZNF331, FNIP1, MAF, UTRN, HLA-DRA, DOCK8, L3MBTL4, ATP6V0B, JMJD1C, TMA7, PLEKHG2, ZSWIM6, STAG1, IRF1, CAMK2D, CLTA, ZNF804A, SDCCAG8, MYADM, IDH2, TCIRG1, RHOBTB3, HLA-DQA1, AIF1, CD1E, HK2, EPB41L2, PFKFB3, ILRUN, SLC7A8, PTPMT1, BAZ2B, RIN2, GPATCH2L, SIRAL2, SMG6, SLC45A4, SLC49A4, LPXN, BAG3, GADD45G, CCND1, TPRA1, STAT4, MICAL2, EEIG2, MFSD12, SLC11A2, ERBIN, SDSL, TES, CD109, ILF3, COX6A1, TAOK3, MGAT1, LAPTM5, CD93, NBEAL1, STX11, HLA-DOA, ADGRE2, DYSF, NPLOC4, STK4, ITGAX, PPIA, MXD1, CLIP2, MBD5, FRMD4A, IMMP2L, RESF1, CELF1, GBP1, TOMM7, TRIM33, CARD16, IFNGR1, ATG3, NRP1, PAG1, FCER1A, NUCB2, BID, CXCR4, MED29, OSTM1, PLD3, RAB24, HSPD1, PTMS, PRKAG2, RBMS1, GPR157, EIF4H, CFLAR, LGALS3BP, TPT1, CDCP1, SLC31A1, NUCB1, RALA, CTSZ, SNX6, MAP3K13, SLC38A1, PSMB1, ATF7IP, IL2RA, RGL1, FTL, ATP6V0C, SLC67A1, MARCKS, BIRC6, SLFN5, MCL1, N4BP1, CLCN7, ARHGEF10L, TAGLN2, ELP4, NSMCE2, DDX3X, GIMAP5, NEDD4L, SHB, ATP6V0A1, APOBEC3A, TYROBP, HLA-DQB2, HSP90AB1, HOMER1, PRRC2B, EEF1A1, CYFIP1, CD63, ENPP2, FGD4, NCF2, ATP2C1, TBL1XR1, UBB, RAB7B, ZNF710, HLA-DMA, SUSD1, SCD, BTBD9, CD55, YWHAH, ARGLU1, ADAM17, PDE7A, SPATS2L, DYRK1A, SUSD3, PBRM1, RASAL2, ZHX2, SIRPA, TOB1, DNAAF9, IL15RA, HLA-A, NDRG1, REV3L, HLA-DQB1, IL1R2, PHF19, MAPKAP1, NR4A3, SYNGR2, ATP5PF, CMIP, WASHC4, EPSTI1, SGMS1, BRI3, TRPS1, VAC14, CIAO2B, EMC3, RDX, NUCLEOLIN, MRTFA, TFRC, ARHGAP15, OSBPL1A, TALDO1, PARP14, C6orf62, SHISA5, PIAS1, LRCH1, LSS, PRELID1, SEPHS2, LST1, SLC25A5, NUP214, PTRHD1, VCAN, HLA-DQA2, DRC9, NDRG2, ZCCHC7, CRYBG1, UQCRH, GABARAPL1, VAT1, LILRA5, HLA-B, SBF2, TMEM14C, LAMTOR4, INHBA, TNFAIP8, GOLGA4, MAP3K5, ADA2, UST, VEGFA, SHLD2, AP2A2, BNC2, HIVEP2, HEXB, TIAM1, COX4I1, IPMK, RHOF, TP53BP2, LRMDA, PARK7, SOD1, SLC23A2, LY6E, PLA2G7, HNRNPA0, ARL5A, ARHGAP22, TIPARP, HCLS1, NFAT5, RGCC, GAL3ST4, COMMD10, SPIDR, MT1F, CLN6, MSR1, ABR, RNF130, SLC2A13, PLP2, MKLN1, SPRED1, TTC7B, MGP, TRAF3, TBC1D22A, ATF6, HSP90B1, LAMP3, MRAS, DOT1L, RALY, ATP11A, FRMD4B, UQCRQ, GCH1, LGMN, STAT1, BRD2, CIAO2A, CSF3R, IL16, HLA-DPB1, DDHD1, CYP2S1, MOB3A, RFTN1, VAV3, DAPK1, LMNB1, VSIG4, NPL, VKORC1, RNASEK, KCNMA1, TSPAN14, TSPO, HMGN1, ARL15, ERO1B, PLXNC1, LDHA, AKR1A1, ST3GAL6, SMDT1, DDX5, RASSF5, COPS9, NAMPT, TNFRSF21, PMP22, ZNF385A, CPQ, SARAF, HDLBP, PRDM1, AP1B1, KLF6, RUNX3, SLC25A44, MICU1, RABGEF1, RAB29, ATP6AP1, WWOX, DIP2B, CDA, SNX24, PDGFC, STK40, FNIP2, SPTAN1, HDAC9, SCAPER, TRABD, SNRPA, STARD13, SAMHD1, ANKRD12, SH3BP5, HS3ST1, GNS, EIF3D, SRSF5, SYAP1, STXBP2, SERPINA1, ZNF438, MAML2, GPD2, ITFG1, SLC38A6, DRAM1, CDYL, NUPR1, GDI2, CLEC10A, ELMO1, TVP23A, FMNL3, JAML, ZFYVE16, NDUFB11, FHIT, GBA1, TUBA1C, PIK3AP1, CTSB, HNRNPM, RGS1, ANO6, AP3B1, IDO1, IFI27L2, RNF144B, ABCG1, EHD1, VIM, EEF1G, TAP1, OXSR1, CHD9, NT5C2, FIP1L1, PNPLA8, COX7C, NFIL3, ZNF277, CANX, HLA-DRB1, AREG, GNAQ, ATP8B4, HSPA4, UQCR11, SERBP1, MACF1, FPR3, ARPC3, C1QC, EIF3E, PSD3, ZNF609, ARL2, TLE4, PHLPP1, RASSF4, IL3RA, HLA-DPA1, GPR183, ARF6, NTAN1, C1orf54, SPPL2A, ATP6V1A, AKAP13, AFF1, SLC25A33, GNG5, CDKAL1, QKI, STAB1, GPR35, AHCYL1, NBAS, DUSP22, SEC61G, N4BP2L1, CTSD, IFIT2, ITGAV, SAMSN1, PSEN1, CLK1, PTPN6, RAPGEF2, MRPL51, PLEKHB2, TMEM138, RGS12, MAML3, PHLDA1, SLC1A3, IFI44L, CD44, NPC1, NAPA, PTDSS1, TET2, ENTPD1, KCNMB1, FCHO2, ELOVL5, SRGN, TNIK, BCL11A, NUB1, IRAK2, FMN1, CD1A, NABP1, CLN8, CD163L1, BANP, ATP9B, S100B, KIF1B, DCXR, NF1, SLC2A3, ATF4, GNA12, XYLT1, ALOX5, PHLDA2, ATP5F1E, MAPK6, USP9X, ATP5MK, S100A9, GSTP1, ZFC3H1, TOR3A, MRPL3, COP1, LSP1, MYO5A, COX7A2, UBE2N, TAGAP, GPR34, RASGRP3, CREB5, TSC22D2, MMP9, PON2, PDXK, N4BP2L2, FBXL17, FUCA1, ELL2, PRMT1, RBKS, SPHK1, GZF1, SNRPF, CYCS, SNX20, CAT, SQOR, CFL1, TMEM109, FABP5, HNRNPK, IL18BP, NFKBIA, ATP1B3, PLAUR, EGR2, CSRNP1, PID1, DNASE2, SARNP, ZFHX3, PILRA, CLNS1A, CDK14, PTGER4, CEP170, DNPH1, TNFSF12, CD82, CAPZB, GSK3B, LAPTM4A, SNX29, GAB2, ICAM1, ATF3, LIPA, LIMK2, AP2S1, FBL, LILRB5, MROH1, UVRAG, GLUL, MAP1LC3B, CPED1, WDR45B, FNDC3B, SCPEP1, ATP5MF, LRP1, SDC2, ZDHHC14, EEF1D, DNM2, VPS13B, PTPRC, ADCY3, CD276, TRPM2, CCND3, DENND5A, TMEM208, BLVRA, SBNO2, ZBTB10, ATOX1, ZFX, HNRNPF, USP36, DUSP4, GLIPR1, BTG2, CNTLN, NDEL1, CBX6, MTMR3, ADAM9, MS4A14, CCT2, PMAIP1, LARP4B, BCL2, COX6C, EREG, SMARCC1, SLAMF7, TMEM59, ARID2, OST4, PLEC, GNB4, TIMP2, NHSL1, CALU, FRYL, NOTCH2NLC, MCTP1, DOCK11, TFEC, SLC25A39, PTMA, RARA, IL1A, DOCK7, LMNA, EPG5, RALGAPA1, SLC25A37, CCL3L3, SRSF7, DHRSX, DIAPH2, CSGALNACT2, EIF3F, CEMIP2, KDM6A, SQSTM1, PPP1R15A, HELZ, IGFBP6, SH3BGRL3, CTSA, ATP5F1D, SEMA4A, ATP13A3, KLHL6, ABCC1, RHOQ, CD69, HDAC4, JPT1, EPHX1, UBAC2, S100A4, P2RX4, FCER1G, TEX264, ECPAS, PLEKHM2, TXNRD1, TRIP12, TMEM179B, RACK1, FLOT2, EEF2, CPNE8, STX4, PLXND1, PFDN5, MAPKAPK2, CTNNA1, PARP12, KCNK6, RB1, CXCL2, APRT, IFI6, FMNL1, IER3, PPIB, DENND4A, AKR1B1, EXOC4, FBXO11, WDR26, EIF3H, CD99, ITPR2, C5AR1, PFN1, CNPPD1, SMIM29, PPFIA1, TECR, TOM1, JOSD1, DPYSL2, PPP1R14A, NPTN, NFE2L2, BACC1, PI4KA, VASH1, ZC3H12A, SAMD4A, DEF6, FCGR1A, VPS13D, CPNE3, PPP1R15B, ATP5PO, HOOK3, ZZEF1, NCOR2, NLRP3, ITPR1, CYTIP, HMGB2, SELENOS, LDLRAD4, RHOA, RAB20, IER5, RSL24D1, SLC25A3, GMFG, TENT2, ABCC3, ADISSP, ADCY7, MAFF, TRPM7, IMPDH2, STK3, BCL2L1, FAM20A, EIF6, COLGALT1, PTPN12, YBX1, ANKRD17, EIF1, PSAP, SNX2, PLXDC2, NHP2, ITM2B, NOPCHAP1, UBTD2, WASHC2C, PTGER2, STK17B, RRAGD, CLCN3, ATP5MC2, MB21D2, PPARD, SERF2, GK, CCDC50, TUT7, COPS3, RHOB, HIVEP3, PAPSS2, YTHDF3, TTYH3, KLF4, TRAPPC9, FCAR, DAD1, CXCL8, P2RY13, RCAN1, DYM, PTK2B, BHLHE40, MGAT4A, CSTA, LPP, GBE1, F13A1, ZNF407, UCP2, EIF1B, ARB2A, OLFML3, CD38, TMSB10, THADA, RAB5C, PLEKHO2, MACC1, UPP1, TMEM243, ZC3H15, NACA, PLCL1, UBASH3B, PDE4A, P2RX7, SMPDL3A, TEX14, MAN2B1, CUX1, SPINT2, LIMD2, VTI1A, WTAP, MLLT10, CYTH1, ZMYM2, ESYT2, ATP6AP2, CPVL, TMEM163, GNA15, SLCO3A1, ATP6V1B2, RAB5A, TRIO, GBP5, ZFAND3, NCOA7, KMO, MIDEAS, RAB13, DCN, PKIB, DOCK5, NDUFC2, TET3, GTPBP1, HS3ST3B1, SRSF2, CERT1, TMEM147, ALPK1, EIF3K, AMZ1, ERN1, SELENOH, YWHAQ, SIK3, TLR4, GABARAPL2, TANK, LY96, MT2A, CTSC, NPM1, DDX21, DAB2, TNFAIP3, VAMP8, PAFAH1B1, ARHGAP10, TMEM50A, HSP90AA1, ABL1, SUSD6, CST7, DPYD, CST3, CD300E, TAOK1, GIMAP8, DYNLL1, PTAFR, ISCU, SEPTIN6, GBP2, ADAP2, GPX1, HINT1, TNS3, MERTK, REL, CDC42EP2, DTNB, COX8A, MMP19, SDC4, RNF13, ATP5PD, CLTC, FHAD1, PSMD1, CCL4L2, IL1B, IDO2, ETV3, SIPA1L1, PI4K2A, ATXN1, GIMAP1, FAU, SEC11C, RSL1D1, SLC17A5, CCL3L1, ANKRD10, PPM1L, PPP1R2, TMEM35B, ATP6V1F, RUNX1, ADPRH, CSNK1G1, IRAK3, SNX9, PRKCA, ALOX5AP, GNA13, RILPL2, CLIC2, MAF1, SERPINB1, UBE2E2, WDR7, THBD, TBC1D9, NFKB1, GEM, H3-3A, DUSP5, TAMALIN, ANKS1A, MED13L, PRMT9, PALM2AKAP2, ZFP36, ATP2A2, DMXL1, SLC41A2, KRTCAP2, NCEH1, EEF1B2, NAV1, EIF2AK3, DUSP2, PIM3, VPS13C, CSTB, PSMA7, CCL5, IGF2R, DENND1B, NRP2, PSMB9, ZNF638, SIPA1L2, SMIM26, RBM3, CD151, SLC39A11, RIC1, GRAMD4, TNIP1, SGPL1, UBR3, C3AR1, CCDC93, FAM20C, TCN2, AAK1, FUCA2, C2, PPP3CA, APAF1, GIMAP7, IL6R, AQP9, NAIP, ARPC1B, SLC15A3, CFP, ZC3H12C, NCOA4, MICOS10, PIK3R1, CDK2AP1, TREM1, EML4, FLT1, ITSN1, SELENOK, SERPING1, FKBP15, MAP2K1, CALM2, TTC33, FNDC3A, SSH1, LTB, SLC1A5, MCOLN1, CDK2AP2, CAP1, CCND2, LAMP1, HNRNPC, CRADD, FLNA, HES1, BCAS3, ID2, SNX3, CD274, S100A10, FCN1, DNAJC5, GRB2, TNF, NINJ1, STK38L, GALNT11, LGALS2, CCT6A, TRIM22, SERPINB9, HSPA9, HCST, DOCK4, ATP5IF1, CREBRF, ATP6V1H, TLR1, SUB1, CMTM6, GNG7, ARMH3, DENND1A, ELOC, GATAD2A, ERGIC1, TBC1D8, ADAM19, GAS7, RLF, SNAPIN, GTF2H1, PTTG1IP, FOSL2, GSN, SND1, CCL4, AP1S2, IL13RA1, GRK3, MBD4, CBLB, CD37, TLR2, ANKH, GPBP1, ALCAM, ARL5B, CIB1, IDH3A, NFATC1, PPHLN1, ZMIZ1, SASH1, RHOC, CD40, RIGI, KIFC3, TMBIM6, CD74, MCM5, PPA1, MARCKSL1, CCT8, ADAM28, RBM47, TMCC1, TNFSF13, CPM, SLC39A8, SRC, FCGRT, FOXO3, HIP1, FGR, APEX1, NFKBID, PTPN1, HSPB1, BTG1, LPAR6, SWAP70, MMP14, G3BP2, SMYD3, NIBAN2, AFF4, PLTP, STK10, PABPC1, STMP1, KDELR1, UGCG, NOLC1, IFIT3, MIF4GD, NCF4, OAZ1, ARFGEF2, XIAP, SELENOP, EMB, SFMBT2, TAP2, WIPF1, CDC37, PLIN2, MZT2B, TMSB4X, DNAJB6, COTL1, SLC16A10, UBL3, FOXN3, CDC42SE1, RAB10, TBC1D5, SOD2, BRAF, MAPK13, GIMAP4, PTGS2, HUWE1, EEPD1, ITSN2, MINK1, SNX10, KCNE1, VPS41, USP12, LYZ, ADAMDEC1, SLCO2B1, HMGA1, SULF2, GGA1, ELOB, EMP3, PREX1, PHF21A, IFITM2, BCL2A1, SLC43A3, UQCRB, CCSER1, RAB7A, NIBAN1, MALT1, TRIR, CHD2, PRKAR2B, RNF213, PHACTR4, ARID5B, VAPA, SNX8, C19orf38, USP6NL, RTN1, GPNMB, IFITM10, NRIP1, A2M, SAT1, PLEK, SPART, ALKBH7, GAK, KHDRBS1, TDP2, USP34, ARHGAP31, APOC2, ABI1, WNK1, IL2RG, WDFY3, MPZL1, SAV1, SLC9A9, ERC1, CD1C, HIF1A, IL6, PDCD6IP, HNMT, BST2, GSTO1, CRIP1, SNRPC, SLC11A1, RABAC1, EPAS1, MAP2K3, CTSL, TANC2, CDKN1A, LIMS1, PDE8A, MFSD1, ST14, SOAT1, OLR1, NDUFA13, G3BP1, TNFRSF1B, APOL6, NCOA2, EIF3L, BTBD7
